Paper: PMC8261504 (part 83 of 183)
Source: Rummagene, which extracts columns of genes from supplementary tables. Genes are given as human symbols even where the study used another organism, and not in the table's order.

Column: ADVS-8-2101458-s013.xlsx-S_Table_8_3_GSE21032-Unnamed_491
Caption: Supporting Table 8.3  Click here for additional data file
Genes (49): ALAS1, ALDH5A1, APP, ASNS, C1orf162, CARHSP1, CCT3, CHEK2, CSRP2, DLGAP1, DPM1, EP400, EXOG, FCRL5, FGF17, GNAS, GRPEL1, GTPBP8, H4C14, HERC2, HTRA1, IL4R, IMPDH2, LPCAT3, MEGF9, MPG, MZF1, NIP7, NREP, OFD1, OMP, PHF19, PLSCR3, PUM1, RBCK1, RBM10, RNF144B, RRM2, SAR1B, SMAD7, SOCS2, STK35, TMEM208, TOGARAM1, TRIP12, U2AF2, UBXN4, UPK1A, USP2

Column: ADVS-8-2101458-s013.xlsx-S_Table_8_3_GSE21032-Unnamed_492
Caption: Supporting Table 8.3  Click here for additional data file
Genes (47): BTRC, CEL, CMTM7, CYB5R3, DDAH1, DLAT, DNAJC2, DNM3, DPM2, DSN1, DST, DTD1, EMP2, FGF13, GIPR, GRAMD2B, HSPH1, ITCH, KPNA1, LCMT1, LITAF, LMO4, LNX1, LYZL4, MAOA, MAPK13, NDUFA9, PAPSS1, PNPT1, PRLHR, PTGES, RASSF5, S1PR3, SLC2A4, SNRPB, SORD, STRAP, SZRD1, TAP2, TNNI2, TOPORS, TPGS2, UBQLN2, UCKL1, VAC14, ZEB2, ZNF217

Column: ADVS-8-2101458-s013.xlsx-S_Table_8_3_GSE21032-Unnamed_493
Caption: Supporting Table 8.3  Click here for additional data file
Genes (49): ANTXR1, ARID4B, B4GALNT1, BAP1, BIRC2, CDCA7, CRACR2B, CXCR4, DBP, DYNLT3, EDNRB, EMP1, ENOSF1, ESM1, EZH2, FA2H, FAM3C, FLRT1, FNDC4, FXYD5, GC, GLDN, GPC3, GRK6, H4C1, HSPA1A, IGLL1, KLK10, KPNA3, NFIB, PAF1, PALM2AKAP2, PCK1, PCLO, PEPD, PHF20L1, PRIM1, PROZ, PRSS23, PTRHD1, RETREG1, SDHAF3, SLC22A2, SMUG1, TENT5D, TINAGL1, UBE3B, ZG16B, ZMYND19

Column: ADVS-8-2101458-s013.xlsx-S_Table_8_3_GSE21032-Unnamed_494
Caption: Supporting Table 8.3  Click here for additional data file
Genes (46): BAMBI, CD274, CD83, CRY1, CRYAB, DDHD1, DOCK3, EFHD2, EREG, FCGR2B, FKRP, GEM, GSPT1, GTF2H2, GTF2IRD1, HEMK2, HORMAD1, IGFBP4, KLC4, KRTAP3-1, LASP1, MACROH2A1, MBTD1, NOP53, NXPH4, OPRM1, PDHX, PIP4P2, RAB21, REM2, SAMD10, SEMA4F, SH2D1A, SLC25A25, SNAPC3, SPHK1, SS18L2, SSRP1, TACSTD2, THAP12, TNFRSF11A, UBTF, VANGL2, VIM, WDR75, ZKSCAN1

Column: ADVS-8-2101458-s013.xlsx-S_Table_8_3_GSE21032-Unnamed_495
Caption: Supporting Table 8.3  Click here for additional data file
Genes (46): ANTXR1, ARFRP1, ARHGEF18, ATOX1, ATP6V1C1, C1QC, CC2D2A, COPS5, COX6A1, CPEB1, CRADD, DDX56, DYNLL2, EEIG2, EIF2B4, ELMOD2, FAS, GDF11, HEYL, HFM1, IFNA13, ILRUN, KIN, KLK11, LGALS2, LOXHD1, LRRC8A, MAP3K14, NHSL3, NME7, PSMB3, RBBP7, RNF26, RSU1, RYR2, SIAE, SMYD4, SPIN4, SPP2, TLK2, TMEM177, TXNIP, UBXN7, UPF1, XPR1, ZFHX3

Column: ADVS-8-2101458-s013.xlsx-S_Table_8_3_GSE21032-Unnamed_496
Caption: Supporting Table 8.3  Click here for additional data file
Genes (45): ACP3, ACTL7B, ADAMTSL2, C19orf12, CHCHD10, DIAPH2, EFNA1, EFNA5, EIF2B3, EIF2D, FAS, GALNT1, GALNT14, GPR160, GXYLT2, HSPD1, KRTAP19-5, LPP, MTA1, NAMPT, NEDD8, NUCLEOLIN, OR8J3, PARD6G, PLA1A, PLA2G12A, RAD1, RFC4, RPL18, RUSC1, S100A4, SANBR, SLC13A5, SLC20A1, SLC27A6, SLC35B3, SLC47A1, SMYD2, SOCS3, SREK1IP1, STRBP, TCFL5, TRAF4, TTC3, UBFD1

Column: ADVS-8-2101458-s013.xlsx-S_Table_8_3_GSE21032-Unnamed_497
Caption: Supporting Table 8.3  Click here for additional data file
Genes (44): AHSA1, APOA1, ARNT, AZGP1, BTBD9, CHAC2, CLIP3, CSNK1G2, DFFB, EIF2B2, EMILIN1, ENOPH1, FGF1, GIN1, GNAS, IL13RA1, JDP2, KLHL13, LGALS1, MAP3K20, MUC6, NEO1, NRK, NXT1, OIP5, POU1F1, PSMC2, RASL10A, RHNO1, RHOC, RIGI, RPL28, SMCO4, SPAG16, SRSF9, TCFL5, TCP11L1, TEX2, TGFB2, THADA, TM2D1, TRIM15, USP6NL, YAP1

Column: ADVS-8-2101458-s013.xlsx-S_Table_8_3_GSE21032-Unnamed_498
Caption: Supporting Table 8.3  Click here for additional data file
Genes (44): ADIPOR1, AKR1A1, ANGPTL2, AQP3, BCL10, BRCA2, C9orf40, COMMD8, COQ10B, COX14, DAB2, DDIT3, DES, EIF2B5, ENAH, GOT2, H1-2, HAS2, HBE1, HEY1, HSPA1A, ID2, MAP7, MAPK7, NCK1, NMB, NOTCH3, OXA1L, PCK1, PHACTR2, PKNOX1, PSME4, RBM28, S100G, SEMA4B, SESN1, SMARCC1, SPATA13, TCF19, TRPV6, UBA3, UNG, YLPM1, ZNF521

Column: ADVS-8-2101458-s013.xlsx-S_Table_8_3_GSE21032-Unnamed_499
Caption: Supporting Table 8.3  Click here for additional data file
Genes (45): ADCY9, ALDH3A2, ATE1, ATP6AP1, BLTP1, BMP2, CAMK2G, CAST, CDC123, CDC34, CINP, COX6A2, CTSC, DSCC1, DUSP5, EIF2S2, EMILIN2, FAT1, FES, GTF3A, HBS1L, HOXA6, IGDCC3, ITGA4, LPAR6, LRRC75A, MFSD1, MTCL2, MYO6, NDRG2, P2RY11, PHLDB1, PRRX1, RBBP4, SERF2, SHB, SNED1, ST3GAL4, TGFA, TIFA, TMEM168, UBE2M, UPF1, XPNPEP2, ZFAND5

Column: ADVS-8-2101458-s013.xlsx-S_Table_8_3_GSE21032-Unnamed_500
Caption: Supporting Table 8.3  Click here for additional data file
Genes (42): ACAA1, AP3S1, ARHGAP31, ARHGAP39, BPHL, BYSL, CDV3, CENPH, CMTR2, DLX5, DMKN, EIF3E, EIF4A3, ETS1, FAM107B, GABBR2, GCHFR, GCNT1, GPATCH8, GPR176, HSPA4L, INHBA, ITGA4, KHK, LOXL4, LRSAM1, MAPKAPK2, MCFD2, MRPL2, MSH6, MTA3, POLE4, PPAN, PPP6R1, PRUNE2, RAD17, SAMD9, SEMA3F, SENP2, XRRA1, ZFAND5, ZRSR2

Column: ADVS-8-2101458-s013.xlsx-S_Table_8_3_GSE21032-Unnamed_501
Caption: Supporting Table 8.3  Click here for additional data file
Genes (41): ACTMAP, ADAMTS10, APC, ART1, BOK, C6orf62, CARM1, CD3D, CLN5, CYBRD1, EDN3, EMG1, EZR, GRB10, GSG1, GYPC, HS3ST4, KCNK12, KCTD15, LEPROTL1, LTBP1, NAA30, NASP, OPN3, PLEKHB2, PRL, PTPRF, PUSL1, REXO1, RHOQ, RIN2, RPL14, RTN4, SAMM50, SIRPA, SLC16A4, SMPDL3B, SMYD2, TBC1D2, TREML4, WNT5A

Column: ADVS-8-2101458-s013.xlsx-S_Table_8_3_GSE21032-Unnamed_502
Caption: Supporting Table 8.3  Click here for additional data file
Genes (40): ACSL5, ALDH3B1, BCLAF1, CASK, CCDC112, CD3E, COL13A1, COX6A1, CTNNBIP1, CYP3A4, DTL, GGA2, GINM1, GPRASP3, H4C4, HUNK, IFT46, KLF3, LDHB, MAN1A1, NBPF8, NDUFS1, NPEPL1, P4HB, PDHB, PLGRKT, PSMB4, PSMC1, PWWP3B, RPL28, SCD, SEC11C, SERPINE1, SMARCA5, TMEM97, TNC, UBAC2, UBE2Q2, UFD1, UGCG

Column: ADVS-8-2101458-s013.xlsx-S_Table_8_3_GSE21032-Unnamed_503
Caption: Supporting Table 8.3  Click here for additional data file
Genes (39): ARIH2, B4GALT6, CACNA1A, CCDC22, CCND2, CCT6A, CD3G, CMC4, DIDO1, EEF2, EIF3G, ERLIN2, FNDC3A, GATD3, GCNA, GLRA2, GNAQ, GRHL3, HCCS, HPX, ICAM4, IFRD2, IGSF3, JMY, MYOD1, NEDD9, PAM16, PDE9A, PTPRZ1, QKI, RELA, RNF5, SLC10A6, TANGO2, TARDBP, TUSC3, UNG, WASL, ZFP36L1

Column: ADVS-8-2101458-s013.xlsx-S_Table_8_3_GSE21032-Unnamed_504
Caption: Supporting Table 8.3  Click here for additional data file
Genes (41): BMP4, BPGM, C1orf216, CAP2, CCDC97, CCN1, CD247, CNBP, CRMP1, DCK, DKK2, EED, FZD4, GGT5, GTF2F1, HMGN5, IGF1R, IRF9, KRTCAP2, LEPROT, LMNB2, MAP3K8, MMD, MMP14, OAT, PICALM, PIGQ, RAD52, RYK, SART3, SAT1, SMAD9, SNX17, STK25, SUPT4H1, TAF9B, TMEM165, TXNRD1, UCK2, UGT2B15, VGLL3

Column: ADVS-8-2101458-s013.xlsx-S_Table_8_3_GSE21032-Unnamed_505
Caption: Supporting Table 8.3  Click here for additional data file
Genes (41): AFAP1L1, AKR7A3, ATXN1, CCL28, CD4, CDK3, CENPI, CSNK1A1, CXCL14, DYNC2I2, E2F1, ELOB, ENPP2, FDX1, IDH1, INTS10, KIF11, MECR, MTHFD1L, NFKBIZ, NUDCD1, PCDHB16, PEX5, PITX2, PJA2, PKIG, PMP22, POLR1E, PRSS8, RFC3, RFT1, RUNX1, SERF1A, SERINC3, SFRP1, SGMS2, SLC38A10, STIP1, SYT1, USP11, ZNF148

Column: ADVS-8-2101458-s013.xlsx-S_Table_8_3_GSE21032-Unnamed_506
Caption: Supporting Table 8.3  Click here for additional data file
Genes (41): ACAT1, AGTR2, AP1G1, ATF3, BARD1, BIRC5, CBX6, CDH3, CLDN11, COL6A1, CYRIA, DKK2, DUSP3, GCNT3, GMCL1, GOLIM4, GTF2IRD1, KAT2B, KCNMA1, LAD1, LANCL2, LHX3, MCM6, MSANTD4, MYD88, N4BP2, PHIP, PRKAR2A, RGN, SLC16A7, SPSB4, STAB1, TADA2B, TIMM17B, TMEM59, TNFRSF10B, TNFSF15, TRANK1, U2SURP, VAPA, ZBTB20

Column: ADVS-8-2101458-s013.xlsx-S_Table_8_3_GSE21032-Unnamed_507
Caption: Supporting Table 8.3  Click here for additional data file
Genes (41): ARAP3, ATRX, CCNA1, CGA, COL4A2, COX7C, DDIAS, DNAJC11, DRC3, EDEM1, FASTKD2, FRMD4B, G2E3, GABRQ, GNA14, HEG1, ID1, IL1R1, ISCA1, KDM5B, LGALS3, MAN2B2, ME1, MEOX2, MMS19, NDUFB6, PCDH18, PTOV1, RBM3, RESF1, ROBO1, SERPINB1, SESN2, SHOC1, TAX1BP1, TIMM50, TIMP1, TMEM273, TPR, UBE2L6, XYLT2

Column: ADVS-8-2101458-s013.xlsx-S_Table_8_3_GSE21032-Unnamed_508
Caption: Supporting Table 8.3  Click here for additional data file
Genes (40): ACAT1, AGPAT5, ANTXR2, APPL2, ARMCX2, ASAH1, ATOSB, ATP13A2, B3GNT7, CAMKMT, CD8A, CDSN, CGN, CNIH1, DENND5A, DPY19L2, ECHDC2, FIG4, GSR, GSTA2, HDHD3, ITGA7, NDRG1, OPLAH, PCLAF, PKP3, POLR3K, PTPRD, RDX, SELENOI, SH3GLB1, SMG6, SPATS2L, TBK1, TENT2, TMED5, TMEM26, WEE1, ZFAND6, ZNF367

Column: ADVS-8-2101458-s013.xlsx-S_Table_8_3_GSE21032-Unnamed_509
Caption: Supporting Table 8.3  Click here for additional data file
Genes (40): ADI1, ANOS1, AP3M1, AREG, ARID4B, ASB16, BBOX1, CD38, CDC6, CERS4, DBNDD1, FAM131A, FAM53B, FAT4, FLT1, FNDC3B, GLTP, HACD3, HAUS1, HEG1, HMGA2, HNRNPU, IL37, JUND, KRTAP12-2, MMP14, NARS1, NDE1, OGFR, PIGM, PLD1, RHEB, RIF1, SUPT16H, TDG, TIPARP, TMEFF2, TMEM158, TMEM248, TNFSF9

Column: ADVS-8-2101458-s013.xlsx-S_Table_8_3_GSE21032-Unnamed_510
Caption: Supporting Table 8.3  Click here for additional data file
Genes (38): ADD1, ARHGAP6, B4GALT6, CASP1, CCDC85C, CCNB2, CCNE2, CD2AP, CD8B, CEP15, CHMP1B, CLEC2B, DGAT1, DNAJA4, GALR1, GATA3, GPM6B, HAUS4, HEXIM1, IL36G, KLF5, LAMA4, LAPTM4B, LPAR4, NCLN, NSF, NUBP1, RCOR3, RPL31, RTN1, SLC13A3, SNCAIP, SOX4, TMEM147, URB2, VAV2, WWC1, ZSCAN21

Column: ADVS-8-2101458-s013.xlsx-S_Table_8_3_GSE21032-Unnamed_511
Caption: Supporting Table 8.3  Click here for additional data file
Genes (37): AFF2, ANXA2, ARL2, B4GALT5, CHMP2B, CLEC4E, CMIP, COL14A1, DDC, DLG1, DUSP3, FN1, FPR2, GSN, HACD3, KMT5A, LAD1, NCKAP1, NEDD4, NSD2, NUFIP1, OTOF, PCTP, PHB2, POLA1, POMK, RNF4, RPS6KA3, RYK, SLC25A1, SLC9D1, TIMP4, TRIB1, TXNDC12, TYMS, UBE2Q2, VPS26B

Column: ADVS-8-2101458-s013.xlsx-S_Table_8_3_GSE21032-Unnamed_512
Caption: Supporting Table 8.3  Click here for additional data file
Genes (40): ABCB1, ACP2, ARHGEF25, ATP6V0D1, BCOR, CACYBP, CD19, CDYL, CEP162, COMT, CTPS1, DEPTOR, EPB41L4A, EXOSC8, HP1BP3, INHBA, IRF2BP2, ITGBL1, LHFPL6, LYRM4, MAFF, MAP4, MAPK1IP1L, MRPS18B, MUC2, PDZK1IP1, POP7, RHOT1, RPL23, SLC4A8, SLC7A5, SNN, STRN, TLE1, TNC, TNFAIP3, TP73, TRIM3, YARS2, ZNF669

Column: ADVS-8-2101458-s013.xlsx-S_Table_8_3_GSE21032-Unnamed_513
Caption: Supporting Table 8.3  Click here for additional data file
Genes (36): ALCAM, ANKLE1, BBX, C9orf40, CA4, CETN2, COL9A1, COPS8, CTBP2, EVL, FOXO6, GAS2L1, GIT2, HIBADH, KCNK13, KDM1A, LATS2, MRPS22, MRPS26, MYOCD, NDUFA5, NUDT21, PCBD1, PDGFC, PIGS, PLAUR, PRKAR1A, RAD51, SAMTOR, SCYL1, SEC63, TFPI, TNFSF8, TRIP12, VASP, WDHD1

Column: ADVS-8-2101458-s013.xlsx-S_Table_8_3_GSE21032-Unnamed_514
Caption: Supporting Table 8.3  Click here for additional data file
Genes (37): ARHGEF2, ARMCX2, CAND1, CCDC34, CD9, DDAH2, DPYSL3, DRG1, ENDOG, EVI5L, GDAP1, GNAS, GPR19, H4C6, HABP4, HOGA1, IL27RA, LSS, MAP2, MEPCE, MFF, MSH3, MUC16, PMP22, PPP2CA, SERPINE1, SLC7A2, SS18, TBC1D25, TMEM132A, TMEM165, TMX4, TYW2, UBE4A, UTRN, WDR90, ZBED3

Column: ADVS-8-2101458-s013.xlsx-S_Table_8_3_GSE21032-Unnamed_515
Caption: Supporting Table 8.3  Click here for additional data file
Genes (36): ADGRG3, ANGPTL2, ARHGAP6, ATF4, BNIP1, CCL2, CENPT, CLASP2, CRPPA, CRTAP, DDOST, DGKB, EGR1, FBP1, FBXO32, FBXO44, FKBP1A, GCA, HOMER2, KCTD7, MMP3, PCNA, PCOLCE, PEA15, PIGL, PMPCB, PPP1R13L, RCAN1, RERG, RIPPLY1, RNF138, SCD5, SLBP, SLC7A11, SMDT1, SNAI1

Column: ADVS-8-2101458-s013.xlsx-S_Table_8_3_GSE21032-Unnamed_516
Caption: Supporting Table 8.3  Click here for additional data file
Genes (37): ATP2A3, CCNB1IP1, CDK14, CHD2, COL4A6, DKK1, DTNBP1, EMILIN2, FHL2, FSIP1, ID2, IFT70A, IL5RA, KIF3B, KYAT3, LBH, LDLR, LGALSL, NAMPT, NHERF2, ODR4, OSBPL11, PEX3, PIGB, PROCR, PRR15L, PXDC1, RASSF10, RGS16, RNF4, RPP14, RTN3, SH3GLB1, SIDT2, SLC4A1, TMEM14A, VDAC2

Column: ADVS-8-2101458-s013.xlsx-S_Table_8_3_GSE21032-Unnamed_517
Caption: Supporting Table 8.3  Click here for additional data file
Genes (35): ABL1, ABR, ATP2A2, ATP5PO, CALD1, CD28, CLN6, COL1A1, CREG1, DHRS7, DRD2, FNBP1, GABRB2, GATB, GDAP1L1, HIRIP3, HMG20B, IFFO2, IL18, ING2, NUCKS1, OTUB2, PFN2, PLA2G2E, PMPCB, PPP2R3A, PRKACB, RHOBTB3, SLX4, SOD1, SS18, SWAP70, TBX5, TNXB, TRMT61A

Column: ADVS-8-2101458-s013.xlsx-S_Table_8_3_GSE21032-Unnamed_518
Caption: Supporting Table 8.3  Click here for additional data file
Genes (36): ADAM8, ARPC5L, C1GALT1C1, C1orf226, CALM2, CAND1, CAPRIN1, CC2D2A, CMPK2, COPS2, EMP1, FASN, GLG1, GRAP2, ICA1, ISOC2, KCNE4, LYSMD4, MMP12, NDUFA6, NDUFS4, PACSIN2, PIGT, RAB39B, RETSAT, SDCCAG8, SEC24C, TAGLN, TEDC2, TIPIN, TMEM191B, TMEM243, TNFRSF1A, TNFRSF25, TRMT1, VDAC2

Column: ADVS-8-2101458-s013.xlsx-S_Table_8_3_GSE21032-Unnamed_519
Caption: Supporting Table 8.3  Click here for additional data file
Genes (34): AEN, APLP2, ATF1, ATXN7, BCHE, CASP3, CD80, CIB2, CKAP5, CKB, CTNNBL1, CYGB, EIF5B, HHEX, ITGA1, KRT18, MAL2, MTSS1, MYO1B, NAB1, NNMT, NOTCH2, OSBPL1A, PTGES3, RERE, RPS4Y1, RRP15, SHD, SLC22A4, SLC46A3, SMOC2, TCAF1, TIMM8B, YAF2

Column: ADVS-8-2101458-s013.xlsx-S_Table_8_3_GSE21032-Unnamed_520
Caption: Supporting Table 8.3  Click here for additional data file
Genes (35): ACAT1, ARL6IP1, BIRC5, CD82, CD86, CEBPB, CENPA, CHFR, CNTRL, CPA3, DLG3, EDEM1, EDN1, EHBP1L1, GET3, GNB4, HNRNPA0, HNRNPH2, HNRNPK, HPN, IFT27, IFTAP, KLHL21, LPP, NUCB2, PSORS1C1, SLK, STXBP2, TEX30, TNIP2, TRIL, UTP14A, VPS13A, ZNF404, ZSCAN18

Column: ADVS-8-2101458-s013.xlsx-S_Table_8_3_GSE21032-Unnamed_521
Caption: Supporting Table 8.3  Click here for additional data file
Genes (33): ADK, ARG1, ATP6V1F, CD34, CDC25A, CEP112, CMTR2, CORO1A, DUSP3, ECT2, FAM120C, FBXW8, FNDC3A, GABARAPL1, GRB10, KIF22, KLF1, LGALSL, LTA, MAP3K5, MLEC, MRPL40, MRPS6, MYO6, NUSAP1, PDIA4, PPIG, PSG7, RASL11B, SMIM12, TFAP2E, TMLHE, ZRANB3

Column: ADVS-8-2101458-s013.xlsx-S_Table_8_3_GSE21032-Unnamed_522
Caption: Supporting Table 8.3  Click here for additional data file
Genes (35): ACYP1, AKR7A2, ANGPTL3, BDNF, CASP3, CD36, CDON, COX11, DDHD2, DDIAS, DUSP1, FKBP9, GTF2B, KAT2A, KMT2C, LIAT1, LRRC1, LY6G6D, MATR3, NRGN, PLXNC1, PRKAR1A, PSMB9, RALA, RP2, SGCB, SINHCAF, SNCA, SPCS2, STRAP, TBC1D2B, TBL1XR1, TYR, UBQLN4, UQCR10

Column: ADVS-8-2101458-s013.xlsx-S_Table_8_3_GSE21032-Unnamed_523
Caption: Supporting Table 8.3  Click here for additional data file
Genes (32): ADISSP, ANP32E, CASP7, CD63, CEBPB, CENPM, CISD2, CNTNAP2, CNTNAP4, COL8A1, COMMD7, CSRNP3, CYBRD1, EHHADH, EYA2, GRHL2, GZMM, HERPUD1, KIAA1143, NAA38, NIPA1, PDHB, PHPT1, PSMF1, SCARA3, SCML1, SPTBN1, TNFAIP3, TOMM20, VAMP8, VNN1, XCL1

Column: ADVS-8-2101458-s013.xlsx-S_Table_8_3_GSE21032-Unnamed_524
Caption: Supporting Table 8.3  Click here for additional data file
Genes (33): ACKR3, AGL, CENPO, CTBP2, DEK, ETHE1, FCGR1A, GRAMD1A, GZMB, KIF23, KRT19, KRT8, MAP3K20, MCM3, MID1IP1, NDUFA9, NF2, PDGFC, PKIA, PLAGL1, PRXL2B, PXDN, SDR9C7, SLC25A3, SLC26A4, SPINK6, SULT1A2, TCF12, TCIM, TEK, TOMM70, TRMT112, TXNRD1

Column: ADVS-8-2101458-s013.xlsx-S_Table_8_3_GSE21032-Unnamed_525
Caption: Supporting Table 8.3  Click here for additional data file
Genes (28): AK8, AKR1C1, ALDH1A3, ANKRD36B, ASF1B, ATXN2, CEBPG, COA1, CTSD, ECT2, EFNA4, F11R, FH, FOXG1, GSDMD, GSKIP, KLHL15, MBTPS1, MED6, NDUFB3, NPEPPS, RAMP3, RBP1, SCFD1, SEC24D, TDP2, TRAPPC2, XPR1

Column: ADVS-8-2101458-s013.xlsx-S_Table_8_3_GSE21032-Unnamed_526
Caption: Supporting Table 8.3  Click here for additional data file
Genes (29): ABI3BP, BEX4, CCNA1, CD40, CLCN2, CPN1, CRYAB, DDX19B, GFPT2, GNB1, HAND1, HK2, NDUFS1, OXCT1, PLD1, PTPRG, PYROXD2, RASD2, RTRAF, RWDD3, SERPINF2, SLC35A3, SNX1, TBC1D31, TRIM2, TRIM37, TRPC1, UBA2, WDR5

Column: ADVS-8-2101458-s013.xlsx-S_Table_8_3_GSE21032-Unnamed_527
Caption: Supporting Table 8.3  Click here for additional data file
Genes (27): ATP6AP2, BCL7C, CD36, CD40LG, DDX42, DLK1, ECI2, GNE, HMMR, ICAM3, IMPDH1, KANK1, KIF18B, KIFC2, LINGO3, MELK, MRPS18B, PTK7, RCC1, SLFN12L, ST3GAL2, TBCC, TSR3, VPS72, XPC, ZBED3, ZNF565

Column: ADVS-8-2101458-s013.xlsx-S_Table_8_3_GSE21032-Unnamed_528
Caption: Supporting Table 8.3  Click here for additional data file
Genes (27): ACTG1, ARHGEF28, CENPF, DLC1, DSCC1, EIF3F, FEN1, FGF11, FYB2, GMPR2, HAUS1, HRAS, MSC, PIWIL2, POMK, PPIB, RALB, RASGRF2, RBKS, SEC24C, SH3KBP1, STX1A, TBC1D8B, TCF21, TMEM201, TOR3A, ZNF91

Column: ADVS-8-2101458-s013.xlsx-S_Table_8_3_GSE21032-Unnamed_529
Caption: Supporting Table 8.3  Click here for additional data file
Genes (28): ADGRV1, AFG3L2, ALPL, ARL8B, CCL4, CDCA7L, CENPW, CYTIP, DNM3, DZIP3, ERC1, GABARAP, H4C2, HMGB2, HSF1, HSP90AB1, ITGA10, LRPPRC, LYRM4, MFSD1, MLEC, MORC3, PARD3, PEX11B, RNF41, SYN2, SYNPO2, TCF3

Column: ADVS-8-2101458-s013.xlsx-S_Table_8_3_GSE21032-Unnamed_530
Caption: Supporting Table 8.3  Click here for additional data file
Genes (27): ATG12, CEBPG, DDX10, DEF8, DTNA, GBE1, GIT2, GPD1L, GPR107, HLA-G, HOXA4, IFRD1, JARID2, MTHFD1, MTHFS, NUP43, P2RX5, PLCG1, PSMA4, RBM34, SPIN1, ST13, TMPRSS2, TNFRSF9, TRIB3, TSPAN13, UBE3C

Column: ADVS-8-2101458-s013.xlsx-S_Table_8_3_GSE21032-Unnamed_531
Caption: Supporting Table 8.3  Click here for additional data file
Genes (26): ALG8, ATF2, BTBD3, CD74, CDA, CDC25B, CNN3, COQ3, CSE1L, EFNB3, EFS, ENTPD4, GFER, IDH1, MRPS25, MYL6, NEFM, NUDT14, OTOGL, PPL, RAB11FIP3, RPS6KA5, SLC35B1, TNFSF12, TTR, WLS

Column: ADVS-8-2101458-s013.xlsx-S_Table_8_3_GSE21032-Unnamed_532
Caption: Supporting Table 8.3  Click here for additional data file
Genes (27): ARHGEF9, CD79A, CXCL2, DTNB, FAIM, FAM110A, GLDN, GMPR, GPC5, HPF1, NCS1, PARP1, PARP12, PCTP, PIK3IP1, POLD1, RAD51, RCL1, RIN2, SCLY, SLC12A6, SLC37A4, SPON2, TATDN3, TBC1D16, TBL1X, TDRD3

Column: ADVS-8-2101458-s013.xlsx-S_Table_8_3_GSE21032-Unnamed_533
Caption: Supporting Table 8.3  Click here for additional data file
Genes (28): DCAF1, DTX4, ECH1, EPHX2, FOXI2, GPX3, HMGB2, HMGB3, IFT80, IL33R, ING1, INPP1, KLHL8, KRTAP19-3, MARCKS, MED28, MT1E, PAFAH1B1, PGK1, PITPNC1, PLPP3, PRB4, PRMT2IP, RRAGD, STK4, TMEM109, TUBB, ZNF234

Column: ADVS-8-2101458-s013.xlsx-S_Table_8_3_GSE21032-Unnamed_534
Caption: Supporting Table 8.3  Click here for additional data file
Genes (28): C21orf91, CD79B, CHEK2, CYBRD1, DERA, DIAPH3, DOCK5, GALC, HDAC6, HEG1, INHBA, INPP4B, MRPL24, NDUFS4, POLD3, POLR1D, POLR2A, PON2, RCCD1, SCARA3, SPRING1, SULT1A1, SYNGR3, TOMM20, TOMM34, TUBB2A, ZBTB35, ZNF878

Column: ADVS-8-2101458-s013.xlsx-S_Table_8_3_GSE21032-Unnamed_535
Caption: Supporting Table 8.3  Click here for additional data file
Genes (26): ALDH9A1, BUB1, CALB1, CARNMT1, CCN2, CD44, CD81, CKAP4, CKLF, CYP27B1, DCBLD1, DMGDH, GPX4, GTF3A, KLC1, KRIT1, LETMD1, LYPLAL1, PBX1, PCDH9, SGO1, SMAD6, TOX3, TPBG, TRIM36, USHBP1

Column: ADVS-8-2101458-s013.xlsx-S_Table_8_3_GSE21032-Unnamed_536
Caption: Supporting Table 8.3  Click here for additional data file
Genes (26): AGPAT5, ANKRD29, CENPL, DIMT1, FBXO5, FOSB, G0S2, KCNA2, KCNJ15, KEAP1, MT1E, NHSL3, PHIP, PRNP, PRPS1, SF3B4, SLC12A4, SLC26A8, SMO, SNX10, SUZ12, TAX1BP3, TIPE2, TMED3, TOP1, TRAK1

Column: ADVS-8-2101458-s013.xlsx-S_Table_8_3_GSE21032-Unnamed_537
Caption: Supporting Table 8.3  Click here for additional data file
Genes (25): ACADSB, ATP2A2, BATF3, CCT5, CHTOP, CUL7, DSP, EIF2B5, FLNA, GGCT, H1-0, HLA-DPA1, KLHDC2, MRPS18C, NGF, OAF, P2RX5, RAP2A, RCBTB2, SLBP, SLC18A1, TAGLN3, TGFB2, UBR7, UBXN4

Column: ADVS-8-2101458-s013.xlsx-S_Table_8_3_GSE21032-Unnamed_538
Caption: Supporting Table 8.3  Click here for additional data file
Genes (26): BKGD, CCNE1, CHCHD3, COL8A2, DOT1L, EPN2, FCHSD2, FDPS, GPD1, HMGCR, IFITM2, IGFBP6, LYAR, MPDZ, NTAN1, PDGFD, PPFIBP1, PPP1R7, PSMD6, S100A11, SUSD4, TINAGL1, TRIAP1, TRPM2, USP33, WASF1

Column: ADVS-8-2101458-s013.xlsx-S_Table_8_3_GSE21032-Unnamed_539
Caption: Supporting Table 8.3  Click here for additional data file
Genes (23): ANKRD46, AURKC, BET1, BHMT, CCNB1, CENPE, CHST5, CPSF1, EZH2, GPR107, KPNA2, KRT18, LZIC, MSLN, NFAT5, NMT1, NOP16, PIP5K1C, PJA2, SLC10A6, SLC4A10, TSPAN8, USB1

Column: ADVS-8-2101458-s013.xlsx-S_Table_8_3_GSE21032-Unnamed_540
Caption: Supporting Table 8.3  Click here for additional data file
Genes (25): AARD, AGMAT, ARF3, CD80, CD99L2, CDT1, CEP85L, CLEC4E, DCAF17, DCTPP1, DDT, DNAJA4, EHF, FBXO41, GDE1, ITPKA, ITSN1, KDM8, MATCAP2, PODXL, SEC24D, SGMS2, SNX8, STAM, VANGL1

Column: ADVS-8-2101458-s013.xlsx-S_Table_8_3_GSE21032-Unnamed_541
Caption: Supporting Table 8.3  Click here for additional data file
Genes (24): BUB1B, CD33, CDKN1C, CKS1B, CRLF1, CTTN, EIF5, FAHD2B, FCAR, HMOX2, HSF4, LOXL1, MRC2, MREG, MYH9, MYO1B, NEDD9, PEG10, PGRMC1, PSRC1, SPEN, SULT1A1, TNPO1, ZER1

Column: ADVS-8-2101458-s013.xlsx-S_Table_8_3_GSE21032-Unnamed_542
Caption: Supporting Table 8.3  Click here for additional data file
Genes (24): ABCC2, ATXN7L1, BCL9, CD164L2, CDC20, CDC25C, CIRBP, COMMD9, CYP26B1, DDB2, IKZF4, LGALS12, NDUFA10, NOP14, NREP, PEX19, PILRA, RGS16, SAA1, SNRPD1, SYNE2, THY1, UGGT1, XK

Column: ADVS-8-2101458-s013.xlsx-S_Table_8_3_GSE21032-Unnamed_543
Caption: Supporting Table 8.3  Click here for additional data file
Genes (23): CDC27, CEBPZ, CENPA, CKMT2, CMTM6, GADD45G, GCC1, HAL, HLA-DPA1, IGDCC4, LONP2, PCLAF, PPIF, PRDX3, REM1, SP1, TBX3, TIMMDC1, TM9SF4, TMEM53, TWF2, UBE2Z, UBXN6

Column: ADVS-8-2101458-s013.xlsx-S_Table_8_3_GSE21032-Unnamed_544
Caption: Supporting Table 8.3  Click here for additional data file
Genes (22): BPNT1, C9, CALR, CDC34, CTSB, EFCAB14, FXYD4, IDE, LARP7, LRP2, LSM2, MED13L, MVD, NREP, NUP62CL, RRP12, SEMA4F, THYN1, TMEM25, TNFRSF10B, TRA2A, ZNF70

Column: ADVS-8-2101458-s013.xlsx-S_Table_8_3_GSE21032-Unnamed_545
Caption: Supporting Table 8.3  Click here for additional data file
Genes (20): ADAR, C6orf62, FOLR1, GPN1, KDM1B, MSH3, MYG1, PLEK2, PRMT9, RBBP4, RBX1, RGS18, SERPINB8, SOCS7, TAF1D, TSC22D1, WDR48, WTAP, ZC3H6, ZEB2

Column: ADVS-8-2101458-s013.xlsx-S_Table_8_3_GSE21032-Unnamed_546
Caption: Supporting Table 8.3  Click here for additional data file
Genes (19): AHCY, ARPP19, BRD8, BROX, CDC42, EYA3, FZD1, FZD5, INMT, IRGM, MPHOSPH9, PRKCE, RAPGEF2, STK17B, TET1, TINF2, TMPO, TNFRSF11B, UQCC2

Column: ADVS-8-2101458-s013.xlsx-S_Table_8_3_GSE21032-Unnamed_547
Caption: Supporting Table 8.3  Click here for additional data file
Genes (19): ACSM3, AEN, C5orf47, CDH1, CRHBP, DNAJC18, FGFR4, HSPB6, HTATSF1, MICALL1, MTFP1, NAP1L4, OS9, RAB1A, SYT1, TMED10, WDR12, ZCCHC7, ZWINT

Column: ADVS-8-2101458-s013.xlsx-S_Table_8_3_GSE21032-Unnamed_548
Caption: Supporting Table 8.3  Click here for additional data file
Genes (16): AK4, CFAP298, GBF1, LRP12, MYB, OAT, PAFAH1B1, PRMT5, RCAN3, RNF10, SHOC2, SLC38A5, SSR2, STIL, UBE2F, UQCRQ

Column: ADVS-8-2101458-s013.xlsx-S_Table_8_3_GSE21032-Unnamed_549
Caption: Supporting Table 8.3  Click here for additional data file
Genes (16): ATP5MG, ATP6V0E1, BEAN1, CSRP2, CTDSPL2, IGFBP4, KDM5B, KIF5B, LARP4, MCL1, MGP, MYB, RCN3, RIPOR3, STX4, TMEM107

Column: ADVS-8-2101458-s013.xlsx-S_Table_8_3_GSE21032-Unnamed_550
Caption: Supporting Table 8.3  Click here for additional data file
Genes (16): ACYP1, ADAM12, ARHGEF37, ARPC5, BCL9, CCDC61, DNAJA2, ERAP2, FABP4, FGFRL1, H1-2, KBTBD11, MSI2, NASP, SYT9, TMEM192

Column: ADVS-8-2101458-s013.xlsx-S_Table_8_3_GSE21032-Unnamed_551
Caption: Supporting Table 8.3  Click here for additional data file
Genes (15): ANXA6, ARHGAP19, CENPI, CFAP69, CYB5R2, CYP2A6, EPHX1, FNBP1L, MIGA1, ORMDL2, PRDX1, PTPRT, RGS5, RSRC2, SND1

Column: ADVS-8-2101458-s013.xlsx-S_Table_8_3_GSE21032-Unnamed_552
Caption: Supporting Table 8.3  Click here for additional data file
Genes (15): CD274, CSF2RB, FASTKD3, FSD1, KIAA0232, PKDCC, RAB3GAP1, RGCC, RPS6KA3, SNX2, TBX5, TEC, THBS4, TP53INP1, ZRANB3

Column: ADVS-8-2101458-s013.xlsx-S_Table_8_3_GSE21032-Unnamed_553
Caption: Supporting Table 8.3  Click here for additional data file
Genes (13): ATXN10, CSNK1A1, ELP4, ETF1, FECH, GEMIN4, NUP54, PCSK6, PI4K2B, PPP1CB, SPP1, TIAM1, WDR76

Column: ADVS-8-2101458-s013.xlsx-S_Table_8_3_GSE21032-Unnamed_554
Caption: Supporting Table 8.3  Click here for additional data file
Genes (12): ARHGAP18, CLU, CRLF2, DIP2A, DNM1L, FEN1, GSS, HTATIP2, PRPSAP1, RABL3, SGTA, TMEM135

Column: ADVS-8-2101458-s013.xlsx-S_Table_8_3_GSE21032-Unnamed_555
Caption: Supporting Table 8.3  Click here for additional data file
Genes (12): ASPH, BRI3BP, CREB3L2, DNAJC18, DUSP6, EIF2B5, EXO1, FAM20C, NDUFV2, NFE2L1, PFDN5, RPA1

Column: ADVS-8-2101458-s013.xlsx-S_Table_8_3_GSE21032-Unnamed_556
Caption: Supporting Table 8.3  Click here for additional data file
Genes (12): ACOT13, CDKN2C, ERO1A, GLUL, HSD11B1, KDM7A, MYBBP1A, OSR2, SERPINE2, SLC25A4, TRIB2, USO1

Column: ADVS-8-2101458-s013.xlsx-S_Table_8_3_GSE21032-Unnamed_557
Caption: Supporting Table 8.3  Click here for additional data file
Genes (11): AKIRIN1, CLCN3, COL3A1, ENOSF1, GNS, MRAP, PA2G4, RNF32, RPS19BP1, SLF1, THNSL2

Column: ADVS-8-2101458-s013.xlsx-S_Table_8_3_GSE21032-Unnamed_558
Caption: Supporting Table 8.3  Click here for additional data file
Genes (10): CCND1, GNG2, GPR39, MCM10, MFNG, PCBP4, PTP4A2, RNF123, RNF20, SLC5A6

Column: ADVS-8-2101458-s013.xlsx-S_Table_8_3_GSE21032-Unnamed_559
Caption: Supporting Table 8.3  Click here for additional data file
Genes (9): AHR, CTNND1, DCXR, EVI2A, IL6, PCGF2, RAP1GAP2, RFC3, VRK2

Column: ADVS-8-2101458-s013.xlsx-S_Table_8_3_GSE21032-Unnamed_560
Caption: Supporting Table 8.3  Click here for additional data file
Genes (9): ADH1A, GNL1, HLA-DRB4, HYAL2, MAPK1IP1L, MSL2, PDLIM7, PSMC3IP, SMPD1

Column: ADVS-8-2101458-s013.xlsx-S_Table_8_3_GSE21032-Unnamed_561
Caption: Supporting Table 8.3  Click here for additional data file
Genes (9): ABAT, ALAD, DNMT1, EID1, FOXQ1, ITGB5, LGR5, NCKIPSD, PEF1

Column: ADVS-8-2101458-s013.xlsx-S_Table_8_3_GSE21032-Unnamed_562
Caption: Supporting Table 8.3  Click here for additional data file
Genes (8): AURKAIP1, IFIT2, MAP2K6, RHOBTB2, RNASEH2A, SELENBP1, SH3BGRL3, TRAF4

Column: ADVS-8-2101458-s013.xlsx-S_Table_8_3_GSE21032-Unnamed_563
Caption: Supporting Table 8.3  Click here for additional data file
Genes (7): CHAF1B, CIAPIN1, LAMTOR1, NSD1, SERHL2, SLC34A1, SNRPF

Column: ADVS-8-2101458-s013.xlsx-S_Table_8_3_GSE21032-Unnamed_564
Caption: Supporting Table 8.3  Click here for additional data file
Genes (7): CCNE2, CDC7, CS, SGMS1, STAC, TMEM50B, TNRC6B

Column: ADVS-8-2101458-s013.xlsx-S_Table_8_3_GSE21032-Unnamed_565
Caption: Supporting Table 8.3  Click here for additional data file
Genes (7): ATF1, BRD8, CSF2, EYA2, PPP3CA, SKP2, ZDHHC12

Column: ADVS-8-2101458-s013.xlsx-S_Table_8_3_GSE21032-Unnamed_566
Caption: Supporting Table 8.3  Click here for additional data file
Genes (6): CEP57, HMGA1, MAP2K6, PPIG, RDH10, ROCK1

Column: ADVS-8-2101458-s013.xlsx-S_Table_8_3_GSE21032-Unnamed_567
Caption: Supporting Table 8.3  Click here for additional data file
Genes (6): CCL20, FTSJ1, HADHA, P2RY2, RPS19BP1, ZBTB12

Column: ADVS-8-2101458-s013.xlsx-S_Table_8_3_GSE21032-Unnamed_568
Caption: Supporting Table 8.3  Click here for additional data file
Genes (6): DHRS11, GPR157, NMNAT3, PALB2, STRA6, WDR54

Column: ADVS-8-2101458-s013.xlsx-S_Table_8_3_GSE21032-Unnamed_569
Caption: Supporting Table 8.3  Click here for additional data file
Genes (6): CBR3, CEMIP, IL2RG, KCNMA1, NOG, TRADD

Column: ADVS-8-2101458-s013.xlsx-S_Table_8_3_GSE21032-Unnamed_570
Caption: Supporting Table 8.3  Click here for additional data file
Genes (6): CHLSN, FAM13A, PAFAH2, RAB11FIP1, SUB1, THRAP3

Column: ADVS-8-2101458-s013.xlsx-S_Table_8_3_GSE21032-Unnamed_571
Caption: Supporting Table 8.3  Click here for additional data file
Genes (6): ACOX3, HIKESHI, LOX, NOL12, SPPL2A, SPTBN1

Column: ADVS-8-2101458-s013.xlsx-S_Table_8_3_GSE21032-Unnamed_572
Caption: Supporting Table 8.3  Click here for additional data file
Genes (6): ALOX15, CD44, DDIT4, IDH2, PIAS2, THYN1

Column: ADVS-8-2101458-s013.xlsx-S_Table_8_3_GSE21032-Unnamed_573
Caption: Supporting Table 8.3  Click here for additional data file
Genes (6): BCOR, HPRT1, INSYN2A, RASGRP1, USP47, ZNF697

Column: ADVS-8-2101458-s013.xlsx-S_Table_8_3_GSE21032-Unnamed_574
Caption: Supporting Table 8.3  Click here for additional data file
Genes (6): DHX57, GTSE1, MFSD6, PLK3, RND2, THBS2
